Paper: PMC3973993
Gene lists read by software from the paper's tables and supplementary files (Rummagene). Names were converted to human gene symbols, whatever the organism studied; row order is not kept.

Column: 1743-0003-11-23.nxml--Level
Caption: SCI (Table 1). Therefore standard intramuscular TA coherence estimation within the 15-30 Hz band [**2**]  Individual SCI characteristics for Cohort IIC4C5T8T10T12C3T11T6T7C2C7
Genes (8): C2 C3 C4A C5 C7 CD1A CD2 CD6
